Paper: PMC12217860
Source: Rummagene, which extracts columns of genes from supplementary tables. Genes are given as human symbols even where the study used another organism, and not in the table's order.

Column: 41467_2025_60834_MOESM1_ESM.pdf-5-Unnamed_0
Genes (10): F10, F2, F11, F3, F12, F8, ATP5PF, F7, F9, F5

Column: 41467_2025_60834_MOESM10_ESM.xlsx-Sheet1-Unnamed_11
Genes (103): LYSMD2, ANO1, KIAA1549, TET2, SEMA6B, RSRC1, AFAP1L2, OXR1, ARVCF, FBLN2, EYA1, PLCB1, DCP1B, ZEB1, NEDD4, BBX, TTC28, GRID1, CHMP4B, BCL2L13, C1orf21, THRB, VAV2, DNAJC7, NHSL1, MCF2L2, HGFAC, CASTOR2, STK11, CC2D1B, CEP85L, TCEA1, LAMA3, GPC3, DACH2, DNAJC3, COPA, PTPRG, ST6GALNAC3, KHDRBS3, VPS45, MAML2, SF3A3, NBEA, SDF4, LAMP3, PHACTR2, NEO1, HDAC11, NCOA1, TANC2, AKAP11, ARL5A, ST7, RUNX3, CDK2, KCTD3, NMNAT2, AUTS2, RSPO3, RALY, FAM107B, HEMK1, KANSL1, PBX1, GPATCH8, KCNIP4, JAM3, SLC39A11, ATP8A2, EEF1D, LRRTM4, COX7A2L, KIRREL3, SMARCE1, RGS6, ELK4, ELP2, TMEM255B, KLF11, DNAJC16, SLIT3, STK40, STOX2, EFTUD2, HIVEP3, RPL19, TIAM2, ERBB3, GRIK3, GLIS1, PIGU, SBF2, ALCAM, PAPPA, PCCA, STAU2, NPY, TBC1D4, LRCH1, WNT3A, FGF18, DNAAF9

Column: 41467_2025_60834_MOESM11_ESM.xlsx-Sheet1-Unnamed_1; 41467_2025_60834_MOESM11_ESM.xlsx-Sheet1-Unnamed_11
Genes (52): AUTS2, TET2, AFAP1L2, CC2D1B, PBX1, LAMA3, NPY, CDK2, AKAP11, DNAJC3, RSPO3, JAM3, C1orf21, ERBB3, HIVEP3, PAPPA, PLCB1, FAM107B, NBEA, THRB, KANSL1, STAU2, NMNAT2, ANO1, LAMP3, OXR1, STOX2, BBX, STK40, WNT3A, KIRREL3, ELK4, RUNX3, ZEB1, TTC28, TBC1D4, ATP8A2, GRID1, PCCA, EYA1, ELP2, SLIT3, FGF18, NCOA1, EFTUD2, CEP85L, TCEA1, KCTD3, GPC3, STK11, NEDD4, TANC2
